Paper: PMC9742833
Gene lists read by software from the paper's tables and supplementary files (Rummagene). Names were converted to human gene symbols, whatever the organism studied; row order is not kept.

Column: main.nxml--CYP_isoform
Caption: **Table 1**  IC50 without/with NADPH, in pre-incubation and IC50 shift of CYP1A2, CYP2A6, CYP2B6, CYP2C8, CYP2C19, CYP2E1, CYP2J2 and CYP3A5 with cathinoneCYP1A2CYP2A6CYP2B6CYP2C8CYP2C19CYP2E1CYP2J2CYP3A5
Genes (8): CYP1A2, CYP2A6, CYP2C8, CYP2E1, CYP2C19, CYP3A5, CYP2J2, CYP2B6
